Gene lists read by software from the paper's tables and supplementary files (Rummagene). Names were converted to human gene symbols, whatever the organism studied; row order is not kept.

Genes (1361): A2M AAK1 ABCA2 ABCC1 ABCE1 ABL2 ACAT2 ACER3 ACSL1 ACTA2 ACTB ACTG1 ACTN1 ACTN4 ACTR2 ACTR3 ADAM17 ADAM9 ADAMTS1 ADAMTS5 ADARB1 ADCYAP1 ADGRG1 ADH5 ADIRF AFDN AFF4 AGAP1 AGAP3 AGRN AHDC1 AHNAK AHR AKAP13 AKIRIN2 AKR1C3 ALDH1A3 ALDH3A2 ALDH7A1 ALKBH5 AMOTL1 AMOTL2 ANK3 ANKH ANKRD10 ANKRD11 ANKRD36C ANO1 ANPEP ANTXR1 ANXA3 AP1B1 AP2B1 APLP2 APOC1 APOE APP APRT AREG ARGLU1 ARHGAP19 ARHGAP29 ARHGAP5 ARHGEF35 ARHGEF40 ARHGEF5 ARID5B ARIH1 ARL4C ARL5B ARL6IP1 ARL6IP5 ARPC2 ARPC3 ARPC5 ARPP19 ARRDC3 ATF3 ATF4 ATL3 ATOX1 ATP1A1 ATP2A2 ATP2B4 ATP5F1B ATP5F1C ATP5F1D ATP5F1E ATP5IF1 ATP5MC1 ATP5MC2 ATP5MC3 ATP5MF ATP5MG ATP5MJ ATP5MK ATP5PF ATP6V1A ATP8B1 ATXN1 AURKAIP1 AZGP1 AZIN1 B2M B4GALT1 B4GALT5 BAG3 BAIAP2 BAMBI BAX BBLN BBX BCAM BCAP31 BCR BDP1 BEX2 BEX3 BHLHE40 BHLHE41 BICD1 BIRC6 BLCAP BLOC1S2 BLTP1 BMAL1 BOC BRD2 BROX BTF3 BTG2 C12orf57 C12orf75 C19orf53 C1QBP C1R C1orf74 C3 C5orf24 C6orf132 C6orf62 CALB2 CALD1 CALM1 CAMK2N1 CAMSAP2 CARD18 CARD19 CASP1 CAV1 CAV2 CAVIN1 CBX6 CCDC8 CCDC88A CCN1 CCN2 CCND1 CCNG2 CCNI CCNL1 CCT3 CCT5 CD109 CD164 CD24 CD44 CD46 CD47 CD55 CD59 CD63 CD74 CD81 CD82 CDC42EP1 CDC42EP3 CDC42SE1 CDC50A CDH1 CDH13 CDH19 CDH3 CDK5RAP3 CDK6 CDKN1A CDKN2A CEBPB CEBPD CELF1 CELF2 CELSR2 CEMIP2 CENPF CENPX CEP350 CERS6 CFL1 CFLAR CHCHD10 CHCHD2 CHD2 CHD3 CHI3L1 CHMP1B CHP1 CHRM3 CHST2 CHST3 CLCA2 CLDN1 CLDN3 CLDN4 CLDN8 CLIC1 CLIP1 CLIP4 CLMB CLMN CLPTM1L CLSTN1 CLTA CLTC CLU CMPK1 CMTM6 CMTM7 CMYA5 CNN2 CNOT1 CNTNAP3 CNTNAP3B COL12A1 COL16A1 COL17A1 COL18A1 COL4A2 COL4A5 COL6A1 COMMD6 COPE COTL1 COX4I1 COX5A COX5B COX6A1 COX6B1 COX6C COX7A2 COX7B COX7C COX8A COXFA4 CPEB4 CRABP2 CREB5 CRIM1 CRIP2 CRYAB CSDE1 CSE1L CSF1 CSRNP1 CSRP1 CSRP2 CSTB CTBP1 CTNNAL1 CTNND1 CTSB CTSC CTSD CTSV CTSZ CUL3 CX3CL1 CXADR CXCL16 CXCL2 CXXC5 CYBA DAD1 DAG1 DAP DAPP1 DAZAP1 DAZAP2 DBI DCAF6 DCTPP1 DDIT3 DDR1 DDT DDX17 DDX21 DDX3X DDX5 DDX6 DEFB1 DENND2B DENND2C DEPP1 DHCR7 DHRS3 DKK3 DMBT1 DMD DMKN DNAJB1 DNAJB6 DNMT1 DNPH1 DOCK1 DPYSL2 DRAP1 DSC3 DSE DSG2 DSG3 DSP DST DUSP1 DUSP10 DUSP14 DUSP23 DUSP4 DUSP5 DUSP6 DYNC1H1 DYNC1I2 DYNC1LI2 DYNLL1 DYNLRB1 DYNLT1 EBP ECE1 EDF1 EDN1 EEF1A1 EEF1B2 EEF1D EFEMP1 EFNB2 EGFR EGR1 EGR3 EHD3 EIF1 EIF3K EIF4A2 EIF4B EIF4EBP1 EIF4G2 EIF5 ELF3 ELF5 ELL2 ELOB ELOVL6 EMP1 EMP2 ENAH ENC1 ENO1 ENTREP1 EOGT EPHA2 EPPK1 EPS8 ERBIN EREG ERF ERH ERO1A ERRFI1 ETF1 ETFB ETS1 ETS2 ETV6 EXT1 F11R F2R FABP5 FABP7 FADS2 FADS3 FAM107B FAM110C FAM20C FAM3C FAM43A FAM53C FASN FAT1 FAU FBLN1 FBXO2 FBXO32 FBXW7 FDFT1 FDPS FGF2 FGFR1 FGFR2 FHL2 FHOD3 FKBP2 FLNA FNBP4 FNDC3B FOS FOSB FOSL2 FOXC1 FOXP1 FRMD6 FTH1 FTL FUS FXYD3 FZD8 G3BP1 GAA GABARAPL1 GABARAPL2 GABRP GADD45A GADD45B GADD45GIP1 GANAB GAPDH GAPVD1 GAS6 GATA6 GBP2 GCHFR GCLC GDE1 GDI2 GEM GIPC1 GLUL GNAI2 GNAQ GNB1 GNB4 GNG12 GNG5 GNPNAT1 GNS GOLGA2 GOLPH3 GPAT3 GPC1 GPR87 GPRC5B GPX4 GRAMD2B GRHL1 GRIK3 GRN GSN GSS GSTP1 GTF2I GUCY1A1 GUK1 GULP1 GYPC H1-0 H1-10 H1-2 H1-3 H2AJ H2AZ1 H3-3A H3-3B H4C3 HAPLN3 HAPSTR1 HAS3 HBP1 HDGFL3 HDLBP HERPUD1 HES1 HINT1 HIVEP3 HLA-A HLA-B HLA-C HLA-E HMGA1 HMGB1 HMGCS1 HMGN1 HNRNPL HP1BP3 HRAS HS6ST1 HSBP1 HSPA1B HSPA4 HSPA8 HSPA9 HSPD1 HSPE1 HSPG2 HSPH1 ICAM1 ID3 ID4 IDI1 IDS IER2 IER3 IER5 IFFO2 IFITM3 IFNGR1 IFRD1 IGF1R IGF2R IGFBP2 IGFBP3 IGFBP4 IGFBP5 IKBIP IL1RAP IL4R IL6ST INPP1 INSIG1 INSR INTS6 IP6K2 IRF2BP2 IRF2BPL IRF6 IRS2 IRX1 IRX2 IRX5 ISYNA1 ITGA2 ITGA3 ITGA6 ITGAV ITGB1 ITGB4 ITGB6 ITGB8 ITM2B ITPKC ITPR2 ITPRID2 ITPRIPL2 JAG1 JAG2 JPT1 JUN JUNB JUND JUP KAT6A KDM3A KDM5B KDSR KIAA0232 KIAA0930 KIF1B KIT KLF10 KLF4 KLF6 KLF7 KLHL13 KLHL21 KLHL24 KLHL9 KLK5 KMT2C KMT2E KMT5A KPNA2 KRT14 KRT15 KRT17 KRT18 KRT19 KRT23 KRT5 KRT6B KRT7 KTN1 LAD1 LAMA3 LAMA4 LAMA5 LAMB1 LAMB3 LAMC1 LAMC2 LAMP1 LAMP2 LAPTM4A LARP4B LBH LCA5 LCN2 LDHA LDHB LENG8 LGALS1 LGR4 LIF LIMA1 LIMK2 LITAF LMNA LMO4 LNPEP LOXL4 LPP LRATD2 LRIG3 LRPAP1 LRRC75A LRRC8A LRRFIP1 LSM4 LSM7 LSR LTBP2 LTBP3 LTBR LTF LUZP1 LY6E LYST MACC1 MACF1 MAF MAFF MAFK MAL2 MAMDC2 MAP1B MAP2K3 MAP3K20 MAP7D1 MAPK1IP1L MAPKAPK2 MAPKBP1 MARCHF5 MARCKS MAT2A MATN2 MBNL2 MCAM MCC MCL1 MDFI MDH2 MEAF6 MELTF MESP1 METTL26 MEX3C MFGE8 MFSD1 MFSD6 MGP MGST1 MGST3 MIA MIB1 MICAL3 MICOS10 MICOS13 MIDN MIF MIMS2 MLF1 MMP14 MMP7 MPC2 MPZL1 MPZL2 MRC2 MRPL20 MRPL52 MRPL54 MRPL57 MRPS15 MSMO1 MT-ATP6 MT-CO1 MT-CO2 MT-CO3 MT-CYB MT-ND1 MT-ND2 MT-ND3 MT-ND4 MT-ND4L MT-ND5 MT1E MT2A MTUS1 MXD4 MYADM MYC MYDGF MYL12A MYL12B MYL6 MYL6B MYL9 MYLK MYO10 MYO1B MYO6 MZT2A MZT2B NAA38 NACA NAMPT NAP1L4 NAV2 NCALD NCOA7 NCOR2 NDRG2 NDUFA12 NDUFA2 NDUFB10 NDUFB2 NDUFB4 NDUFB7 NDUFC1 NDUFS5 NDUFS6 NDUFS8 NDUFV2 NECTIN1 NECTIN4 NEDD4L NEDD8 NET1 NFASC NFAT5 NFE2L1 NFIB NFIC NFKBIZ NGFR NHERF1 NHP2 NHSL3 NICOL1 NINJ1 NISCH NLGN4X NME1 NME4 NNMT NOP10 NOTCH1 NPC2 NPEPPS NPM1 NPTN NR1D2 NR2F6 NR3C1 NR4A1 NRIP1 NT5DC2 NTN4 NTRK2 NUAK1 NUCLEOLIN NUP153 NUPR1 OAT OAZ1 OCLN OGFRL1 OGT OLFM4 OSBPL1A OSMR OST4 OXA1L OXR1 OXTR PA2G4 PABPC1 PABPN1 PADI2 PALLD PALMD PAM PARK7 PATJ PAWR PCBP1 PCBP2 PCBP4 PCF11 PCM1 PCNX1 PDCD5 PDGFA PDIA3 PDIA4 PDK4 PDLIM1 PDLIM3 PDLIM4 PDLIM5 PDLIM7 PDP1 PEBP1 PERP PFDN5 PFKFB3 PFN1 PGAP1 PGLS PGM1 PHB1 PHGDH PHLDA2 PHLDA3 PHLDB1 PHPT1 PI15 PIGR PIK3R1 PKN2 PLA2R1 PLAT PLAU PLCB1 PLCH2 PLD3 PLEC PLEKHA4 PLEKHS1 PLK3 PLOD2 PLP2 PLS3 PLXDC2 PLXNA1 PLXNB1 PMP22 PNPLA2 PODXL POLR2L POMP PPA1 PPDPF PPFIBP1 PPIA PPIB PPIF PPIP5K2 PPL PPP1CB PPP1R12A PPP1R14B PPP1R15A PPP1R1B PPP2CA PPP2R2D PPP3CA PRDX1 PRDX2 PRDX4 PRDX5 PRDX6 PRELID1 PREP PRKAR1A PRKDC PRMT1 PRNP PROM1 PROM2 PRP4K PRPSAP1 PRRC2A PRSS8 PSAP PSMA5 PSMA7 PSMB3 PSMB4 PSMB6 PSMD8 PSME1 PSME2 PSME4 PSPC1 PTBP3 PTK7 PTMA PTMS PTP4A1 PTP4A2 PTPN14 PTPRE PTPRZ1 PUM1 PXDC1 PXN PYGB QSOX1 RAB10 RAB11A RAB11B RAB11FIP1 RAB5C RAB7A RACK1 RAD23B RALGDS RAN RANBP1 RANBP2 RAP2B RARRES1 RASA2 RASSF3 RBBP8 RBM38 RBM47 RBMS1 RBMS3 RBP1 RBPMS RCAN1 RCN2 RETREG1 RGCC RGS12 RGS2 RHOB RHOV RHPN2 RLF RND3 RNF11 RNF114 RNF145 RNF19A RNF217 ROMO1 RPL10 RPL10A RPL11 RPL12 RPL13 RPL14 RPL15 RPL18 RPL18A RPL19 RPL21 RPL22 RPL22L1 RPL23A RPL24 RPL26 RPL27 RPL27A RPL28 RPL29 RPL3 RPL30 RPL31 RPL32 RPL34 RPL35 RPL35A RPL36 RPL36A RPL36AL RPL37 RPL37A RPL38 RPL39 RPL41 RPL5 RPL6 RPL7A RPL8 RPLP0 RPLP1 RPLP2 RPN2 RPS10 RPS12 RPS13 RPS14 RPS15 RPS15A RPS16 RPS18 RPS19 RPS2 RPS21 RPS23 RPS24 RPS25 RPS26 RPS27 RPS27A RPS27L RPS28 RPS29 RPS3 RPS3A RPS4X RPS5 RPS6 RPS6KA1 RPS7 RPS8 RPS9 RPSA RRAGD RSRC2 RTN3 RUNX1 RYBP S100A10 S100A11 S100A14 S100A16 S100A2 S100A6 S100A9 S100B SAA1 SAA2 SAT1 SCD SCGB1D2 SCGB2A2 SCPEP1 SDC1 SDC3 SDC4 SDCBP SDHC SEC11A SEC14L2 SEC61B SELENBP1 SELENOH SELENOM SELENOP SELENOW SEM1 SEMA3C SEMA3E SERF2 SERINC1 SERINC2 SERINC3 SERPINA5 SERPINB5 SERPINE2 SERPINH1 SERTAD1 SERTAD2 SERTAD3 SESN3 SESTD1 SETD2 SF1 SF3B6 SFN SFRP1 SFXN3 SGK1 SGMS2 SH3BGRL SH3BGRL3 SH3PXD2A SHC1 SHISA2 SHISA5 SIPA1L1 SLC11A2 SLC12A2 SLC20A1 SLC25A24 SLC25A3 SLC25A36 SLC25A37 SLC25A5 SLC25A6 SLC26A2 SLC27A1 SLC27A6 SLC28A3 SLC2A1 SLC34A2 SLC38A2 SLC39A10 SLC3A2 SLC44A1 SLC48A1 SLC4A7 SLC5A6 SLCO3A1 SLFN5 SLIRP SLPI SMCHD1 SMDT1 SMIM22 SNCA SNCG SNRPB SNRPD1 SNRPD2 SNRPD3 SNRPF SNRPG SNU13 SNX1 SOCS5 SOD1 SOD2 SORBS2 SOX4 SOX6 SOX9 SPARC SPATS2L SPCS3 SPHK1 SPINT1 SPP1 SPTAN1 SPTSSA SQLE SQSTM1 SREBF1 SRF SRI SRP14 SRP9 SRSF1 SRSF5 SRSF6 SSB SSBP1 SSBP3 SSH1 SSPN SSR1 SSR3 SSR4 SSRP1 ST14 ST8SIA1 STAC2 STEAP3 STIM2 STK17A STX12 STX3 SULF2 SUMO2 SUMO3 SUN2 SUZ12 SVIL SYNCRIP SYNGR1 SYNGR2 SYNJ2 SYNM SYT12 SYT8 SYTL1 TACC1 TACSTD2 TAF15 TAGLN TALDO1 TAOK1 TAPBP TARDBP TAX1BP1 TBCA TC2N TCEAL9 TCF12 TCF7 TCF7L1 TCF7L2 TCN1 TCP1 TEAD1 TES TESC TF TFAP2C TGFB1I1 TGFB2 TGFBR2 TGIF1 TGOLN2 TGS1 THBS1 THRB TIGAR TIMM13 TIMM8B TIMP1 TIMP3 TINAGL1 TIPARP TKT TLE5 TLK1 TLN1 TM7SF3 TMA7 TMBIM6 TMED2 TMED7 TMED9 TMEM106B TMEM132A TMEM167A TMEM181 TMEM237 TMEM238 TMEM258 TMEM40 TMEM63B TMPRSS2 TMSB10 TMSB4X TMT1A TMTC1 TNC TNFAIP2 TNFRSF12A TNRC6B TNS3 TNS4 TOB1 TOB2 TOMM7 TOR1AIP1 TOR1AIP2 TP63 TPM1 TPM2 TPT1 TRA2A TRAF4 TRAK1 TRAM1 TRIB1 TRIM29 TRPC4AP TRPS1 TSC22D1 TSC22D2 TSHZ2 TSPAN14 TSPAN3 TSPAN9 TSPO TSTD1 TTYH1 TUBA1A TUBA1C TUBB4B TUBGCP2 TUFT1 TUSC3 TWF1 TXN TXNDC17 UBA52 UBA6 UBAP2L UBB UBC UBE2D3 UBE2H UBL5 UGP2 UQCR10 UQCRB UQCRH UQCRQ USF2 USP31 USP53 USP8 VAPA VASN VASP VDAC2 VEGFA VGLL3 VGLL4 VIM VMP1 VPS13C VPS37B VTCN1 VWA1 WAC WBP2 WDR1 WDR45B WEE1 WFDC2 WLS WNK1 WNK2 WSB1 WTAP WWTR1 YBX1 YES1 YPEL5 YWHAQ ZBTB20 ZBTB44 ZDHHC14 ZFAND5 ZFP36 ZFP36L1 ZFP36L2 ZMAT3 ZNF219 ZNF292 ZNF451 ZNF462 ZNF561 ZNF638 ZNF644 ZNF652 ZNF750 ZYX
Column: 44321_2025_289_MOESM2_ESM.xlsx-Genes_clust0-4-gene

Genes (200): ABI3BP ACTA2 ADAM12 ANPEP APLP1 AREG BASP1 BDNF BGN BMP1 CADM1 CALD1 CALU CAP2 CAPG CCN1 CCN2 CD44 CD59 CDH11 CDH2 CDH6 COL11A1 COL12A1 COL16A1 COL1A1 COL1A2 COL3A1 COL4A1 COL4A2 COL5A1 COL5A2 COL5A3 COL6A2 COL6A3 COL7A1 COL8A2 COLGALT1 COMP COPA CRLF1 CTHRC1 CXCL1 CXCL12 CXCL6 CXCL8 DAB2 DCN DKK1 DPYSL3 DST ECM1 ECM2 EDIL3 EFEMP2 ELN EMP3 ENO2 FAP FAS FBLN1 FBLN2 FBLN5 FBN1 FBN2 FERMT2 FGF2 FLNA FMOD FN1 FOXC2 FSTL1 FSTL3 FUCA1 FZD8 GADD45A GADD45B GAS1 GEM GJA1 GLIPR1 GPC1 GPX7 GREM1 HTRA1 ID2 IGFBP2 IGFBP3 IGFBP4 IL15 IL32 IL6 INHBA ITGA2 ITGA5 ITGAV ITGB1 ITGB3 ITGB5 JUN LAMA1 LAMA2 LAMA3 LAMC1 LAMC2 LGALS1 LOX LOXL1 LOXL2 LRP1 LRRC15 LUM MAGEE1 MATN2 MATN3 MCM7 MEST MFAP5 MGP MMP1 MMP14 MMP2 MMP3 MSX1 MXRA5 MYL9 MYLK NID2 NNMT NOTCH2 NT5E NTM OXTR P3H1 PCOLCE PCOLCE2 PDGFRB PDLIM4 PFN2 PLAUR PLOD1 PLOD2 PLOD3 PMEPA1 PMP22 POSTN PPIB PRRX1 PRSS2 PTHLH PTX3 PVR QSOX1 RGS4 RHOB SAT1 SCG2 SDC1 SDC4 SERPINE1 SERPINE2 SERPINH1 SFRP1 SFRP4 SGCB SGCD SGCG SLC6A8 SLIT2 SLIT3 SNAI2 SNTB1 SPARC SPOCK1 SPP1 TAGLN TFPI2 TGFB1 TGFBI TGFBR3 TGM2 THBS1 THBS2 THY1 TIMP1 TIMP3 TNC TNFAIP3 TNFRSF11B TNFRSF12A TPM1 TPM2 TPM4 VCAM1 VCAN VEGFA VEGFC VIM WIPF1 WNT5A
Column: 44321_2025_289_MOESM3_ESM.xlsx-Signatures-HALLMARK_EMT

Genes (47): AK1 ARL2BP ARL3 ASAP1 BBIP1 BBS9 CCDC28B CEP112 CEP170 CEP19 CFAP410 CIB2 CILK1 DZIP1 DZIP1L EHD3 FGFR1 FUZ GABARAP GLI1 GLI2 GLI3 GSN HHIP HIF1A IFT122 IFT20 IFT52 INVS MAP1B NDE1 NEK1 PARVA PCDHB15 PKD2 PRKACB PRKAR1A RAB23 RAB8B RGS9 RILPL2 ROM1 SPATA6 SPATA7 SYNE1 TTLL1 TULP3
Column: 44321_2025_289_MOESM3_ESM.xlsx-Signatures-CilioUp

Genes (478): ABI3BP ABTB3 ACER2 ACTA2 ACTG2 ACVR2A ADAMTS1 ADAMTS2 ADARB1 ADGRA2 ADGRL1 AEBP1 AGPAT4 AHI1 AKT3 ALDH1L2 AMOTL1 ANGPTL2 ANKRD1 ANTXR1 AOPEP APOE AQP9 ARC ARHGAP20 ARHGAP24 ARHGAP25 ARHGEF25 ARHGEF28 ARK2C ARMH4 ARSI ASPHD2 ATP2A2 AXL BACH1 BAG3 BCAR1 BCL2L11 BCOR BMAL1 BMP1 BMP7 BNC1 C19orf12 C1QTNF12 C1QTNF4 CACNB4 CADM1 CALD1 CALML3 CALU CARD10 CAV1 CAVIN2 CBLB CCDC3 CCDC85B CCN2 CCND2 CD36 CD70 CDC42EP2 CDH13 CDH3 CDH4 CDKN1A CHST3 CHST7 CLIP3 CLMP CLXN CNN1 CNP CNRIP1 COL12A1 COL14A1 COL16A1 COL17A1 COL18A1 COL23A1 COL4A1 COL4A2 COL5A1 COL5A2 COL7A1 COL9A2 CPNE8 CPXM1 CRISPLD1 CRLF1 CRYAB CSDC2 CSPG4 CSRP2 CTNNAL1 CXCL14 CYGB DCBLD2 DCHS1 DCUN1D3 DIPK2A DKK3 DLK2 DLL1 DMWD DOCK10 DPYSL3 DST DUSP6 DUSP7 DZIP1L EBF3 ECRG4 EDARADD EDNRB EEPD1 EFNB1 EGFR EGR2 EGR3 EID3 ELK3 ELOVL4 ELP5 ENC1 ENPP2 EOGT EPAS1 EPDR1 EPHB1 ERF ETS1 EVA1A EVC EXT1 FABP5 FAM184A FAM216A FAS FBLN7 FBXO30 FERMT2 FEZ1 FGFRL1 FGL2 FHL1 FHOD3 FJX1 FLNC FLRT2 FMOD FOXP1 FST FXYD1 FZD8 GEM GJA1 GJC1 GNAI1 GNB4 GNG11 GOLIM4 GPC3 GPR176 GPR3 GPR87 GPSM1 GSN GYPC HACD1 HAS2 HDAC4 HEG1 HGFAC HRAS HS3ST3A1 HSPB2 HSPG2 HTRA1 ICAM1 ID4 IGFBP2 IGFBP3 IGFBP4 IGFBP6 IL17B IL17RD IL1B IL24 IL6 IL6ST INKA1 IRAG1 IRX4 ISM1 ITGA1 ITGA6 ITGA9 ITGB1 ITGB4 ITM2A JAG1 JAM2 JAM3 KANK4 KCNIP3 KCNMA1 KCNMB1 KLHL21 KLHL29 KLHL42 KRT14 KRT16 KRT5 KRT75 L3HYPDH LAG3 LAMA1 LAMA3 LAMB1 LAMB3 LAMC1 LARGE2 LBH LCA5 LCAT LEP LGALS1 LGALS7 LGR6 LHFPL6 LIFR LIMA1 LIMS2 LMOD1 LRCH2 LRP1 LRP4 LRRC8C LRRN1 LTBP4 LUZP1 MALT1 MAMDC2 MAOB MAP3K7CL MATN2 MBNL1 MCAM MEDAG MEF2C MEST MFNG MGARP MIA MICAL2 MICOS10-NBL1 MME MMP2 MPDZ MRGPRF MSRB3 MSX1 MTCL2 MTSS1 MXRA7 MYC MYH11 MYL9 MYLK MYOCD NDN NECTIN3 NETO2 NGF NGFR NLGN2 NNMT NPTX2 NRCAM NRG1 NRP1 NRP2 NSG1 NT5E NTF3 NTRK2 NUDT11 NXN OSBPL6 OSR1 OXTR P3H1 P3H2 PALM2AKAP2 PAMR1 PARD6G PCBP4 PCDH18 PCDH19 PCDH7 PCDHGC3 PCOLCE PDGFA PDLIM4 PDLIM7 PDPN PEG3 PGF PHLDA3 PHLDB1 PKD1 PKNOX2 PKP1 PLA2G7 PLCH2 PLEKHA4 PLPP1 PLPP3 PLS3 PLXNA2 PODN POGLUT2 POPDC1 POPDC2 POSTN POU3F1 PPP1R14A PPP1R16B PPP1R18 PPP1R3C PPP2R2B PRDM1 PRICKLE1 PRICKLE2 PRNP PROS1 PRRX1 PRX PSD2 PTGS2 PTPRE PTPRT PXDC1 PXN QKI QRICH2 RAB34 RAPGEF1 RARB RARRES2 RASIP1 RASL12 RBPMS RCN3 RCSD1 RECK RELN RFLNB RFX2 RHOJ RND3 RUSC2 SBSPON SCARF2 SCHIP1 SCML2 SCN4B SDK2 SEC24D SEMA3C SEMA5A SERPINF1 SERPING1 SERPINH1 SGCB SGIP1 SH2D5 SH3TC1 SHE SIAH2 SIMC1 SKI SLC12A4 SLC1A3 SLC1A5 SLC25A4 SLC27A3 SLC27A6 SLC2A3 SLC38A5 SLC4A3 SLC6A8 SLCO3A1 SLIT2 SLIT3 SMIM13 SMTN SNAI2 SNCA SNTB2 SOBP SORBS1 SORCS1 SOX11 SPHK1 SPRED1 SRGN SRPX SSBP2 SSH1 STAC STAC2 STARD8 STXBP4 SULF1 SVEP1 SYDE1 SYNM TACC1 TAGLN TAMALIN TBX2 TCF4 TCF7L1 TCOF1 TENM3 TES TGFB1I1 TGFBR3 THBS1 THSD1 THY1 TIE1 TIMP3 TINAGL1 TM7SF3 TMEM121 TMEM178A TMEM201 TMEM204 TMEM255B TMEM47 TMEM64 TNS1 TNS4 TOX TP63 TPM2 TPST1 TRIM29 TRIM9 TRO TRPC1 TSHZ2 TSHZ3 TSKU TSPYL2 TTYH2 TUBB6 TWIST2 UCN2 UNC45A UPP1 VCAN VGLL3 VIM VIT VSIR VSNL1 WIF1 WIPF1 WTIP YAF2 ZC3H12B ZNF219 ZNF423
Column: 44321_2025_289_MOESM3_ESM.xlsx-Signatures-LIM_MAMMARY_STEM_CELL_UP

Genes (10): FGFR1 FGFR2 FZD8 HRAS ID3 ID4 IGF1R MYC PIK3R1 TCF7
Column: 44321_2025_289_MOESM3_ESM.xlsx-Signatures-Pluripotency

Genes (974): A2M AAK1 ABCC3 ABHD11 ACAT2 ACSL3 ACTA2 ACTG2 ACTN1 ACVR2A ACYP1 ADAM12 ADAMTS1 ADAMTS5 ADARB1 ADGRG1 ADH5 ADIRF ADISSP ADRM1 AFDN AHCY AHNAK AHNAK2 AHR AK2 AKAP13 AKAP9 AKR1B1 AKR1C3 AKR7A2 ALCAM ALDH1A3 ALDH3A2 ALDH7A1 ALYREF AMOTL1 ANAPC11 ANKH ANKRD36C ANKRD9 ANLN ANPEP ANXA3 ANXA5 AP2B1 AP2S1 APLP2 APOC1 APOE AREG ARHGAP29 ARHGAP5 ARHGEF35 ARHGEF5 ARID5A ARID5B ARL4C ARL5B ARPC2 ARPC5 ARRDC3 ASF1B ATOX1 ATP1B1 ATP2B1 ATP5F1D ATP5MC1 ATP5MF ATP5MJ ATP5PF ATP5PO ATRX AURKAIP1 AURKB AXL AZGP1 B4GALT5 BANF1 BARX2 BAX BCAM BCL2L12 BCL7C BCLAF1 BDP1 BEX2 BEX3 BEX4 BGN BHLHE41 BIRC5 BLCAP BLOC1S1 BLVRB BMPR2 BOC BOLA3 BPTF BTG3 C12orf75 C1R C3 CA2 CACYBP CALD1 CALML3 CAMK2N1 CAMSAP2 CAP1 CARD16 CARD18 CARHSP1 CASP1 CAST CAV1 CAV2 CAVIN1 CBR3 CCDC124 CCDC167 CCDC8 CCDC88A CCL28 CCM2 CCNA2 CCNB1 CCNB2 CCND1 CCND2 CD109 CD200 CD24 CD320 CD46 CD55 CDC20 CDC42EP1 CDC42EP3 CDC45 CDC50A CDC6 CDCA3 CDCA4 CDCA5 CDH13 CDH3 CDK1 CDK4 CDK6 CDKN3 CDT1 CEBPD CELSR2 CENPF CENPH CENPK CENPM CENPN CENPS CENPU CENPW CENPX CEP15 CERS6 CFLAR CHD1 CHLSN CHRM3 CHST2 CHST3 CIAO2A CIAO2B CISD1 CISD3 CKB CKLF CKS1B CKS2 CLCA2 CLDN1 CLDN3 CLDN4 CLDN7 CLIP1 CLMB CLPP CLSTN1 CLTB CLU CMTM3 CNN2 COBL COL12A1 COL14A1 COL16A1 COL4A1 COL4A2 COL4A5 COL4A6 COL6A1 COL6A2 COMMD4 COMTD1 COX17 COX5A CPA4 CRABP2 CRIM1 CRIP2 CRISPLD1 CSNK2B CSRP1 CSRP2 CST6 CTBP2 CTNNAL1 CTNNBIP1 CTSD CTSZ CUTA CX3CL1 CXADR CXCL1 CXCL14 CXCL2 CXCL8 CXXC5 CYBA CYC1 CYCS CYP1B1 DAG1 DBI DCTPP1 DCXR DDT DDX21 DDX39A DEFB1 DENND2B DHFR DKK3 DLGAP5 DLK2 DMKN DNPH1 DPM2 DSC2 DSC3 DSG3 DSP DST DTYMK DUSP1 DUSP23 DUSP6 DUT DYNC2I2 DYNLT1 E2F1 EBP ECE1 ECI1 ECRG4 EDN1 EFEMP1 EHD2 EHD3 EHF EIF4EBP1 EIF5 EIF6 ELF5 ELOC ELP5 EMP1 ENAH ENC1 ENTPD2 EPS8 EREG ERH ETFB ETS2 ETV6 EXOSC4 EXOSC8 EXT1 FABP5 FABP7 FADS3 FARSA FAT1 FBXO32 FDFT1 FDPS FEM1B FEN1 FEZ1 FGF1 FGFR1 FGFR2 FH FHL2 FHOD3 FLNA FN1 FNDC3B FOS FOXM1 FOXP1 FRAS1 FRMD4B FRMD6 FXYD5 FZD8 GAA GABRP GADD45G GADD45GIP1 GAPDH GAS1 GAS6 GCHFR GCLM GEM GFER GGCT GGH GINS2 GK5 GLG1 GLI3 GLRX2 GLS GMNN GNG12 GNG5 GOLGA4 GOLGB1 GPAA1 GPC1 GRAMD2B GRIK3 GRN GSN GSTO1 GSTP1 GUCY1A1 GYPC H1-10 H1-3 H2AX H2AZ1 H2AZ2 H4C3 HADH HAPLN3 HAS3 HAT1 HAUS1 HES1 HES4 HINT1 HINT2 HJURP HMGA1 HMGB1 HMGB2 HMGB3 HMGCS1 HMGN2 HMMR HPRT1 HRAS HS6ST1 HSPA5 HSPB1 HSPE1 HSPG2 HTRA1 ID3 IDH2 IFT25 IGF1R IGFBP2 IGFBP4 IGFBP5 IKBIP IL17B IL1RAP IL34 IL4R ILF2 INPP5D INSR IPO7 IQGAP1 IRF2BP2 IRX2 ISYNA1 ITGA2 ITGA3 ITGA6 ITGB1 ITGB4 ITGB8 ITPKC ITPR2 ITPRID2 JAG1 JAG2 JPT1 KCNK3 KIF1B KIF22 KIFC1 KIRREL1 KIT KIZ KLF10 KLHL13 KLK5 KPNA2 KRT14 KRT17 KRT19 KRT23 KRT5 KRTCAP3 KTN1 LAD1 LAGE3 LAMA3 LAMA5 LAMB1 LAMB3 LAMC1 LAMC2 LAMP2 LBH LCN2 LDHB LDLR LFNG LGALS1 LIG1 LIMA1 LIMCH1 LIMK2 LMF2 LMNB1 LMNB2 LMO2 LOXL2 LOXL4 LPP LRPAP1 LRRC75A LRRC8A LSM2 LSM3 LSM4 LSM5 LTBP2 LTF LUZP1 LYST LZTS1 MACC1 MACF1 MAD2L1 MAGOH MAGOHB MAMDC2 MAML2 MAP1B MAP3K20 MARVELD1 MATN2 MAZ MCAM MCM4 MCM5 MCM7 MCUB MDFI MDH1 MDH2 MDK MEA1 MEGF6 MESP1 MEST MET METTL26 MFGE8 MICOS10 MIEN1 MIF MIMS2 MKI67 MMAB MMP14 MMP7 MND1 MPZL1 MRC2 MRPL11 MRPL12 MRPL17 MRPL22 MRPL23 MRPL27 MRPL37 MRPL39 MRPL52 MRPL54 MRPL55 MRPL57 MRPS12 MRPS15 MRPS25 MRPS34 MSRB3 MT-ATP6 MT-CO1 MT-CO2 MT-CO3 MT-CYB MT-ND1 MT-ND2 MT-ND3 MT-ND4 MT-ND4L MT-ND5 MT1E MT2A MTCH2 MXD3 MYBL2 MYH9 MYL9 MYLK MYO1B MZT1 MZT2A MZT2B NAA10 NAA38 NAMPT NAP1L4 NAPA NAV2 NAXE NCAPH2 NDC80 NDRG2 NDUFA12 NDUFA6 NDUFAF3 NDUFAF8 NDUFB11 NDUFB2 NDUFB9 NDUFS7 NDUFS8 NDUFV1 NECTIN1 NEDD8 NES NEXN NFASC NFIX NFKBIZ NGFR NHP2 NIBAN1 NICOL1 NME1 NME4 NNMT NOP10 NOTCH3 NPC2 NPTN NR2C2AP NR3C1 NR4A1 NRGN NRXN1 NSG1 NT5DC2 NUAK1 NUBP2 NUDT1 NUDT5 NUDT8 NUPR1 NUSAP1 OGFRL1 OIP5 OLFM4 ORAI1 OSBPL1A OSMR OXR1 OXTR PAFAH1B3 PALLD PAQR4 PATJ PAWR PAXX PBK PCBD1 PCDH8 PCLAF PCNA PCNX1 PDCD5 PDE1C PDE4B PDGFA PDLIM1 PDLIM4 PDLIM7 PDPN PDZK1IP1 PEG10 PELI1 PERP PFDN2 PFKFB3 PFKL PFN1 PGAM1 PGP PHF19 PHGDH PHLDA2 PHLDA3 PHLDB1 PI15 PI3 PIGR PIK3R1 PIN1 PKMYT1 PLA2R1 PLAT PLAU PLEC PLEKHA4 PLK1 PLK2 PLP2 PLPP2 PLS3 PLXDC2 PLXNA1 PMP22 PNKD PNP PODXL POLA2 POLD2 POLE4 POLR2E POLR2F POLR2G POLR2H POLR2I POLR2J POLR2K POLR3K POP7 PPIH PPP1CA PPP1R12A PPP1R14A PPP1R14B PPP1R1B PRDX2 PRDX4 PRDX5 PRELID1 PREP PRMT1 PRNP PROM1 PROS1 PRSS23 PSMA3 PSMB2 PSMB3 PSMB5 PSMB8 PSMB9 PSMC3 PSME2 PSMG1 PSMG3 PTPN14 PTPRE PTTG1 PTTG1IP PXDC1 PXMP2 PXN PYGB RAB11FIP1 RAB27B RAB7B RAD51C RALY RAN RANBP1 RBBP8 RBM47 RBMS3 RBP1 RCAN1 RCN2 RDH11 RECQL4 RERG RETREG1 RFC2 RFC4 RGS12 RHEB RHOV RMI2 RNASEH2C RNF126 RNF19A ROPN1B RPA3 RPL22L1 RPL26L1 RPL39L RPS27L RPS6KA1 RRM1 RRM2 RRP7A RUNX1 RXRA RYBP S100A1 S100A14 S100A16 S100A2 S100A8 S100A9 S100B SAA1 SAA2 SAC3D1 SACS SAE1 SAP30 SAT1 SCG5 SCGB1D2 SCGB2A2 SCN1B SCPEP1 SDC1 SDC3 SDF2L1 SEC14L2 SELENOM SELENOW SEMA3C SEMA3E SEMA5A SEMA6A SEPTIN11 SEPTIN7 SERINC2 SERPINB5 SERPINH1 SESTD1 SF3B4 SFN SGO1 SH3BGRL SH3BGRL3 SH3PXD2A SHC1 SHISA2 SHMT2 SIGMAR1 SIPA1L1 SIVA1 SKA2 SKA3 SLBP SLC12A2 SLC25A1 SLC25A37 SLC25A39 SLC25A4 SLC25A5 SLC26A2 SLC27A6 SLC34A2 SLC39A10 SLC43A3 SLC48A1 SLC6A14 SLFN5 SLIRP SLIT3 SLPI SMARCA2 SMC4 SMC5 SMCO4 SMIM22 SNAI2 SNCA SNCG SNRPA SNRPA1 SNRPB SNRPD1 SNRPD2 SNRPD3 SNRPE SNRPG SOD2 SORBS2 SPARC SPATS2L SPC25 SPP1 SPRY1 SQLE SRI SRM SSBP1 SSBP3 SSNA1 SSPN ST8SIA1 STIM2 STK17A STMN1 STMN3 SUZ12 SVIL SVIP SYCE1L SYT12 SYT8 TACC3 TAGLN TAGLN2 TALDO1 TANK TC2N TCAF1 TCEAL4 TCEAL9 TCF19 TCF7 TCN1 TECR TEX30 TFAP2C TFDP1 TGFB1I1 TGFBR2 THBS1 THY1 TIMM10 TIMM13 TIMM17B TIMP1 TIMP3 TINAGL1 TIPARP TK1 TLN1 TMEM106C TMEM123 TMEM141 TMEM160 TMEM237 TMEM238 TMEM40 TMEM54 TMEM63B TMEM97 TMEM98 TMF1 TMSB15A TMTC1 TNC TNFAIP2 TNFRSF12A TNS1 TNS4 TOP2A TP63 TPI1 TPM1 TPM2 TPRG1 TPRKB TPST2 TREM2 TRIM28 TRIM29 TRMT112 TROAP TRPS1 TSEN34 TSHZ2 TSTD1 TTYH1 TUBA1B TUBA1C TUBA4A TUBB TUBB4B TUBB6 TUBG1 TXNDC17 TXNL4A TXNRD1 TYMS UBE2C UBE2M UBE2N UBE2S UBE2T UFD1 UGP2 UHRF1 UQCC2 UQCC3 UQCR10 UQCRQ UTRN UXS1 UXT VASN VCL VEGFA VGLL3 VKORC1 VMP1 VPS25 VPS29 VRK1 VTCN1 VWA1 WEE1 WFDC2 WLS WWC1 WWTR1 YWHAH ZC2HC1A ZDHHC12 ZG16B ZNF385A ZWINT ZYX
Column: 44321_2025_289_MOESM5_ESM.xlsx-Genes_clust0-4-gene

Genes (901): ABCE1 ABL2 ABRACL ACAP3 ACAT2 ACSL3 ACTA2 ACTB ACTG1 ACTG2 ACTN1 ACTN4 ACTR3 ADAM9 ADAMTS1 ADGRG1 AFAP1 AFDN AGFG1 AGO2 AGRN AHNAK AKAP13 AKAP9 AKIRIN1 ALCAM ALDH3A2 AMD1 ANKH ANKIB1 ANKRD11 ANKRD17 ANKRD50 ANO1 ANXA11 ANXA2 ANXA3 AP1AR AP2B1 APLP2 ARHGAP29 ARHGAP35 ARHGAP5 ARHGDIA ARHGEF10 ARHGEF2 ARID1B ARID4A ARID5B ARL4A ARL4C ARL8B ARPC2 ARPC5 ARRDC3 ARVCF ASH1L ASNS ASPH ATF3 ATF4 ATF7IP ATP1A1 ATP1B1 ATP2B1 ATP2C1 ATP5F1E ATP5MC2 ATP5MK ATP6V1B2 ATP8B1 ATRX ATXN1 AZGP1 AZIN1 B4GALT1 BACH2 BAG5 BAMBI BBC3 BCL6 BCLAF1 BHLHE40 BLOC1S6 BLVRA BOC BPTF BRWD1 BTF3 BTG1 BTG3 C6orf132 CA2 CALD1 CALM2 CANX CAP1 CAPN2 CAPNS1 CARHSP1 CASP3 CBX1 CCDC14 CCDC50 CCDC6 CCDC88A CCDC9B CCN1 CCN2 CCNG2 CCNL1 CCSER2 CCT2 CD151 CD164 CD24 CD276 CD59 CD82 CDC25B CDC42EP1 CDC42EP3 CDC50A CDH1 CDS1 CDV3 CEBPB CEBPG CEP78 CFL1 CFLAR CGNL1 CHD3 CHD9 CHI3L1 CHMP1B CHMP3 CITED2 CITED4 CLDN1 CLDN4 CLDN7 CLDN8 CLIC1 CLIC4 CLIP1 CLSTN1 CMTM3 CNDP2 CNKSR3 CNN3 COBL COPB1 CORO1C COX4I1 COX7C CPEB2 CREB5 CREBZF CRYAB CSNK1A1 CSRP1 CTDSPL CTNNB1 CTSC CTSD CTTN CX3CL1 CXCL16 CYB5R3 CYTH1 DAAM1 DAPK3 DAXX DBI DCTN2 DDAH2 DDIT3 DDR1 DDX17 DDX21 DDX3X DEFB1 DEGS1 DEPP1 DIAPH1 DIPK2A DLG1 DMD DMKN DNAJB1 DNAJB6 DNAJC3 DSC3 DSG2 DSG3 DSP DST DUSP1 DUSP10 DUSP16 DUSP3 DUSP4 DUSP8 DYNC1H1 DYNC1I2 DYNC1LI2 ECE1 EDN1 EEA1 EEF1A1 EEF1B2 EEF1D EEIG1 EFNA5 EFNB2 EGR1 EGR2 EGR3 EHBP1 EHF EID1 EIF1 EIF2S2 EIF3A EIF4EBP1 EIF4G2 EIF5 EIF5B EIF6 ELAPOR1 ELF1 ELF5 ELOB EMD ENAH EPHB3 EPPK1 ERBB2 ERGIC1 ERICH1 ETS1 ETS2 ETV6 FAM114A1 FAM177A1 FAU FBLIM1 FBXO32 FBXW5 FEM1B FGF2 FHDC1 FHL2 FILIP1L FLII FLNA FLNB FNDC3B FOS FOSB FOSL2 FOXC1 FOXP1 FRZB FSCN1 FSTL1 FTH1 FUS FXYD3 FZD7 GABRP GADD45A GADD45B GAPDH GATA3 GBP2 GCC2 GCHFR GDF5 GFRA1 GIPC1 GK5 GLIPR1 GLO1 GNB1 GNG12 GOLGA3 GOLGA4 GOLGB1 GPM6B GPR87 GPRC5B GRHL1 GTF2I GTPBP4 GUK1 H1-10 H1-3 HAPSTR1 HBEGF HBP1 HCFC1R1 HEBP2 HERC4 HES4 HEY1 HEY2 HGSNAT HINT1 HMGCS1 HMGN3 HMOX2 HNRNPDL HNRNPU HP1BP3 HSP90AA1 HSP90B1 HSPA4L HSPA5 HSPA8 HSPB1 HSPD1 IARS1 ID2 ID3 ID4 IER2 IER3 IFFO2 IFRD1 ILK INSR IPO7 IRF2BP2 IRF2BPL IRF6 IRS2 IRX3 ITGB1 ITPR2 ITPRID2 JMJD1C JPT1 JUN JUNB JUND JUP KATNBL1 KCNN4 KDM2A KDM5A KIF1B KIF1C KIF5B KIT KLC1 KLF4 KLF5 KLF6 KLHL21 KLHL24 KLHL42 KLK5 KMT2C KRAS KRT15 KRT17 KRT23 KRT5 KRT6B KRT7 KRT80 KRT81 LAMC2 LAMP2 LARS1 LCP1 LGALS1 LGALSL LHFPL2 LIF LIMA1 LIMS1 LITAF LMNA LMO4 LPP LRIG1 LRP6 LRRC59 LRRFIP1 LURAP1L LY6E LYN MAGEF1 MAML2 MAP1B MAP1LC3A MAP1LC3B MAP3K1 MAP4 MAP7D1 MAPK1 MARCKS MAT2A MBNL1 MCAM MCL1 MDM4 MEAF6 MEF2A MFGE8 MGP MIB1 MICAL3 MIDEAS MLF1 MMP24OS MORF4L2 MPZL2 MRAS MRPL33 MSANTD3 MSMO1 MSN MT-ATP6 MT-ATP8 MT-CO1 MT-CO2 MT-CO3 MT-CYB MT-ND1 MT-ND2 MT-ND3 MT-ND4 MT-ND4L MT-ND5 MT-ND6 MT1E MTHFD2 MTUS1 MXI1 MYADM MYH9 MYL12A MYL12B MYL6 MYL9 MYO1B MYO1C MYO5B MYO6 NAA15 NABP1 NACA NAMPT NASP NAV2 NBR1 NCALD NCOA7 NCOR2 NDRG2 NDST1 NECTIN4 NEDD4L NEDD9 NES NF2 NFE2L2 NFIA NFIB NFKBIA NGFR NINJ1 NIPAL3 NIPBL NOP56 NPAS2 NPLOC4 NPM1 NR1D2 NR2F2 NR3C1 NR4A1 NR4A2 NSD3 NT5C3A NTRK2 NUMA1 NUTF2 OCIAD2 OCLN OGT OLFM4 OXR1 P4HB PAFAH1B1 PAK2 PALLD PAM PAWR PBX1 PCBP1 PCM1 PCMTD1 PDCD4 PDCD5 PDCD6IP PDE4B PDIA3 PDLIM3 PDLIM5 PDLIM7 PEA15 PEG10 PELI1 PER2 PERP PFDN1 PFDN2 PFDN5 PFKP PFN1 PGAM1 PGK1 PHACTR4 PHIP PHLDA1 PHLDB2 PI15 PIEZO1 PIM1 PLA2R1 PLCE1 PLEKHJ1 PLK2 PLP2 PLS3 PMAIP1 PNISR PNRC1 PODXL POLR1E PPFIBP2 PPIF PPIG PPP1R14B PPP1R14C PPP1R15A PPP1R1B PPP1R3B PPP2CA PPP2CB PPP3CA PREP PREPL PRICKLE1 PRNP PROM1 PRPF38B PRSS8 PSAT1 PSG4 PSMD1 PTMA PTN PTP4A1 PTPN11 PTPN12 PTPRF PTS PUM1 PUM3 PXDC1 PXN QSOX1 RAB10 RAB11FIP1 RAB32 RAB3IP RAC1 RACK1 RAD23B RAI14 RALGDS RAN RASA2 RASAL2 RASD1 RASSF8 RB1CC1 RBM12 RBM3 RBM39 RBM47 RBPMS RCN1 RERE RGMB RHOB RHOQ RHPN2 RIPK2 RND3 RNF11 RNF187 RNF216 RNF39 ROPN1B RPL10 RPL10A RPL11 RPL12 RPL13 RPL14 RPL15 RPL18 RPL18A RPL19 RPL21 RPL22 RPL23A RPL24 RPL26 RPL27 RPL27A RPL28 RPL29 RPL3 RPL30 RPL31 RPL32 RPL34 RPL35 RPL35A RPL36 RPL37 RPL37A RPL38 RPL39 RPL41 RPL5 RPL6 RPL7 RPL7A RPL8 RPL9 RPLP0 RPLP1 RPLP2 RPS11 RPS12 RPS13 RPS14 RPS15 RPS15A RPS16 RPS18 RPS19 RPS2 RPS23 RPS24 RPS25 RPS26 RPS27 RPS27A RPS28 RPS29 RPS3 RPS3A RPS4X RPS5 RPS6 RPS6KA5 RPS7 RPS8 RPS9 RPSA RRAS RRAS2 RRBP1 RSRC2 RSU1 RTN4 RUNX1 S100A10 S100A11 S100A16 S100A2 S100A6 S100A9 S100B SACS SAMD4A SAMD4B SAT1 SBDS SCAF11 SCPEP1 SDC1 SDC4 SEC31A SELENBP1 SELENOP SEMA3C SEMA4A SENP6 SEPTIN11 SEPTIN9 SERF2 SERINC2 SESN2 SESN3 SF3B1 SFN SFPQ SFRP1 SGK1 SGMS2 SH3YL1 SHANK2 SHTN1 SIK3 SIPA1L1 SLC12A2 SLC1A5 SLC20A2 SLC25A24 SLC25A25 SLC25A37 SLC25A4 SLC38A1 SLC39A10 SLC3A2 SLC44A1 SLC52A2 SLC5A3 SLC5A6 SLC6A14 SLC7A1 SLC7A5 SLC9A1 SLK SLPI SMAD1 SMARCD2 SMS SMTN SMURF2 SNRNP200 SNX18 SON SORBS2 SOX10 SOX4 SOX9 SPAG9 SPARC SPATA13 SPEG SPIRE1 SPTAN1 SPTBN1 SPTSSA SQLE SQOR SQSTM1 SREBF1 SRI SRRM2 SRSF2 SRSF5 SRSF7 SSBP2 SSH1 ST3GAL1 STAC2 STAT3 STEAP3 STIP1 STK17A STK25 STK38L STK40 STX12 STX3 SVIL SYNE2 SYNJ2 SYNM SYTL2 TACSTD2 TAF1D TAGLN TAGLN2 TANK TARS1 TAX1BP1 TBC1D22B TC2N TCF7 TCF7L2 TCP1 TES TFAP2A TFAP2C TFDP2 TGFB1I1 TGFB2 THBS1 TIMP3 TIPARP TJP1 TLE1 TLE4 TLN1 TM4SF1 TM9SF3 TMEM14A TMEM181 TMEM217 TMEM87A TMF1 TMSB10 TMSB4X TMT1A TNFAIP1 TNFRSF12A TNFSF10 TNRC6B TOB1 TPM1 TPM2 TPM3 TPM4 TPT1 TRA2A TRIB1 TRIO TRPS1 TSC22D1 TSC22D2 TSHZ2 TTC3 TTYH1 TUBA1A TXN TXNIP TXNRD1 UBA52 UBE2H UBR5 UGCG UQCRB USP14 USP53 UTRN VASP VAT1 VCL VIM VPS37B WDR1 WDR43 WEE1 WFDC2 WLS WNK2 WWTR1 XPOT YARS1 YBX1 YIF1A YPEL5 YWHAB YWHAG YWHAH YWHAZ ZBTB20 ZBTB21 ZBTB44 ZC3H12A ZDHHC3 ZFP36 ZFP36L1 ZFP36L2 ZHX1 ZMYND8 ZNF106 ZNF121 ZNF22 ZNF254 ZNF292 ZNF593 ZNF598 ZNF652 ZNF750 ZRANB1 ZYX
Column: 44321_2025_289_MOESM7_ESM.xlsx-Genes_clust0-2-gene

Genes (19): ANKH ATF3 BTG3 CASP3 DDIT3 GADD45A GADD45B HSPB1 IER3 NEDD9 PEA15 PMAIP1 RHOB SAT1 SPTAN1 SQSTM1 TGFB2 TIMP3 TNFRSF12A
Column: 44321_2025_289_MOESM17_ESM.xlsx-Genes-Table_EV2_Gene_expression_signatures_related_to_Figure_5F-I

Genes (31): ATF3 ATP2B1 B4GALT1 BTG1 BTG3 DUSP4 EDN1 EIF1 ETS2 FOSL2 GADD45A GADD45B HBEGF IER3 IRS2 KLF6 LIF LITAF MARCKS NAMPT NFE2L2 NFKBIA PDLIM5 PLK2 RHOB RIPK2 SAT1 SDC4 SGK1 SQSTM1 ZC3H12A
Column: 44321_2025_289_MOESM17_ESM.xlsx-Genes-Unnamed_1

Paper: PMC12514032
